Paper: PMC9242840
Source: Rummagene, which extracts columns of genes from supplementary tables. Genes are given as human symbols even where the study used another organism, and not in the table's order.

Column: Data_Sheet_2.XLSX-Sheet1-GAPDH_1; Data_Sheet_2.XLSX-Sheet1-GAPDH_3; Data_Sheet_2.XLSX-Sheet1-GAPDH_4
Caption: Click here for additional data file
Genes (9): GAPDH PPARA PRKAA1 NPY FAS POMC AKT1 HSPA1A STK11

Column: Data_Sheet_2.XLSX-Sheet1-GAPDH_2
Caption: Click here for additional data file
Genes (11): AKT1 PPARA FAS PRKAA1 POMC MTOR CPT1B STK11 GAPDH NPY HSPA1A
